Paper: PMC13777585
Source: Rummagene, which extracts columns of genes from supplementary tables. Genes are given as human symbols even where the study used another organism, and not in the table's order.

Column: Table1.xlsx-SupTable5-Alphafold_predictions-Unnamed_1
Genes (12): IL18BP, IL1RAPL1, IL33, IL18RAP, IL38, IL18, SIGIRR, IL1B, IL1A, IL1R1, IL1RAPL2, IL1R2
